Source: Rummagene, which extracts columns of genes from supplementary tables. Genes are given as human symbols even where the study used another organism, and not in the table's order.

Genes (676): CBARP, SPATA18, LTBP3, GPAT2, ZNF219, CAPG, RHOD, ABCD1, VASH1, PRELID3A, FOXP4, FAAP20, KMT5C, METRNL, HES4, CCDC102A, BIRC3, SCX, SOWAHD, NSA2, SLC2A1, EPHB6, LRP3, CRIP1, DR1, TNFRSF18, UNC93B1, ZNF205, ASB2, GOLGA8B, TNRC18, ZNF579, FAM216B, USP10, GREB1, HPGD, TSR3, NUDT3, STUB1, FCGR3A, TWF1, MMP28, SOSTDC1, SLC30A7, PLA2G1B, NME9, FKBP1C, HAGHL, ARHGEF19, TMEM238, SORCS2, ANO9, ANTKMT, PAXX, MNMIP1, INTS1, JAG2, CARD9, ATG16L2, GGT1, GALNT12, DENND1C, TCIRG1, IL33, DRAM2, GOLGA7, SOX7, JAKMIP3, SLC4A1, PDZD4, KRAS, KANK3, KIAA1143, PI15, CD302, ANKRD34B, ARHGEF1, RO60, H3-5, SYNC, RAB11FIP3, TNFRSF8, ANP32B, PWWP3A, PPP1R26, IL7R, EVA1B, TMCO1, HR, TMED7, APOE, LMTK3, BNIP3L, GALNT9, PABIR1, PABPC3, EVA1A, TLE6, SHANK1, RSL24D1, ZMYND15, ATP1B2, SPSB3, CCHCR1, ARL6IP1, UBE2J1, RASSF7, CBLL1, DYNLT3, AKAP17A, SLC4A2, SAPCD2, SYPL1, TMEM160, NPDC1, PRODH, ST14, PNMA6A, GRPEL2, ERP44, TMEM132A, YOD1, TSPAN32, GAS2L1, ZBTB6, GOLGA8A, ZFTA, CRHBP, ABR, MIB2, NAA50, RILPL1, STC1, RGL3, NAGPA, ARHGAP42, SYNCRIP, LRRC75B, GRIP2, P2RY1, TSPAN1, SSB, RIMOC1, POLE3, CLCNKB, DTHD1, LEPR, BAIAP2L2, PSIP1, BIRC7, INPPL1, SDSL, SACK1E, PPP1R37, LPCAT1, ASGR1, GGTLC2, EXD3, MEGF6, PLEKHA3, CD36, HUNK, SHH, CCDC68, MBD3, POLRMT, NKX2-8, TMX4, DTX1, HOXD9, MBLAC1, FAM107A, HMG20B, TBC1D3K, SPEG, TSNARE1, SPTLC2, PCDHA13, ZNF784, F8A2, PDK4, HSBP1, FNDC10, HBM, DOK1, TMEM54, ACP5, INSYN1, ARHGAP22, SH3RF2, CCDC88B, CAPN10, FOXF1, NTRK1, NUDT16L1, GPT, MUC4, LMTK1, ACOT2, GPS2, CD24, PIDD1, ADCK5, RPS27, PLEKHS1, HMCN2, COL18A1, CACNA1G, MMP23B, B4GALNT3, SPCS1, TMPRSS2, SEC62, PARP10, LPIN3, ABCG4, BROX, C1QTNF5, SOX12, AGRN, NPR3, GJC2, ARVCF, KIF12, DACT2, CABLES1, HBA1, ACOXL, SKP1, DMPK, UCHL5, CA1, CCDC61, CATSPER1, MIMS2, IFT56, ANKRD65, RILP, RPL35A, RRP15, CETN2, BBOF1, PWWP2B, KCNIP4, DVL1, PLCB2, REEP3, SLC38A10, CELSR1, SAMD11, FAM184A, MC2R, NUDT18, AJM1, UBE2N, SLC6A20, TFPI, FBXL15, FBXL19, MVK, EPS8L1, FOXI2, UBXN10, PPP1R14B, TMEM132D, SNRK, SH2D3A, EXOC3L2, MALRD1, TSLIG3B, ARHGEF16, PAK2, KPNA4, CEL, LARGE2, MRI1, ADAM33, STARD10, SLC4A3, TENT5C, TPTEP2-CSNK1E, AHSP, NKX6-2, MTCL1, CFAP263, TMED2, CROCC, PLEKHH3, EME2, EIF2S1, NINL, OVOL2, CEACAM1, TEDC1, DAZAP2, TELO2, NACA, AIFM3, YES1, C5orf22, SELE, XK, ARLN, RAB11A, ATP10A, POLR2M, AFF2, RAB8B, NPEPL1, CDK10, COL23A1, TNFRSF25, CDC42BPG, GAS6, CLDN6, WARS1, ARHGAP45, MSLN, NISCH, LEPROTL1, TBC1D3G, TMEM154, GTPBP6, C8orf82, RABEP2, SUSD2, RNF207, CIMAP3, MAP3K9, TMEM106B, FECH, VAMP7, FHL5, RAC3, TBC1D3C, OTOF, CLDN23, MAP3K10, TPRN, TARBP1, SH2B2, IZUMO4, PCGF5, NECAB3, LTC4S, EIF4EBP2, ACSF2, TP53I3, RBM27, OAS2, KCP, HOOK2, SCGB1A1, RHPN1, ATP6V0C, RAB22A, TEKT1, KCNG2, RNF215, TP53I13, DGKQ, EVPLL, UAP1L1, LMNTD2, MAD1L1, CSPG5, ICAM5, RENBP, CEP131, LLGL2, MROH6, ALDH16A1, KRABD3, RBM7, PLCD1, SPIRE2, APOD, TRIM65, TBC1D3E, COL15A1, FBXO32, SHB, FEM1A, LCN6, SPAG6, COL6A2, DNAH5, OSM, PLEKHG5, PABPN1, ASPG, GYPA, IQCJ-SCHIP1, MYH14, LAMTOR3, UBTD1, MMP15, SLC2A4RG, HIP1R, MISP, PALM3, RSPH4A, SLC25A37, PLAC9, CYP2D6, TBC1D9B, COL16A1, MOB1A, ZSWIM4, RYBP, NAT14, KDM2B, CPT1B, CPM, SAXO2, ELK4, RABL3, HBB, MT1X, ENGASE, COL7A1, PPP1R13L, NAPRT, SREK1IP1, HBG1, ANKRD13D, KLHL17, REX1BD, CIMIP1, PDXP, FSCN2, BNIP2, SELENOI, OPLAH, TMEM230, SAP18, TBX1, PDK1, SLC29A2, SSX4B, NME3, TMEM100, GRM2, DUSP2, IQGAP3, CCDC136, BICDL2, ALAS2, STYX, GALNT4, IDUA, EIF2AK1, JPH1, STXBP4, GSDMD, CCL2, PRSS36, HEMGN, MREG, DDR1, TBC1D3B, ZNF316, PRKCZ, PPP1R35, GPR4, SFTPD, STXBP6, SACK1H, SLC16A8, CHTF18, PPL, GPM6B, CAMSAP3, CFAP91, DNAI4, TDRD10, NAA30, GTF2A1, CRACDL, NOP10, NUDT14, SCAF1, SMN1, CXCL8, HNF1B, PTP4A2, PKHD1, NFKBIL1, SLC26A1, EIF3E, NRBP2, ANP32E, LRRC45, MOB1B, TGFBR3L, MMP17, KIFC2, CCDC154, RHBDL1, ARMC5, WRNIP1, TMEM209, COL5A1, ATP8B3, USP35, KIF26A, ARHGEF10L, IFI30, SLC24A3, C1orf35, LRRN3, CXCL1, HNRNPA1L3, TRPV6, CGN, ZNF770, ZNF69, ARPP19, CST1, SLC10A4, RAPGEF3, CRACR2B, SHROOM1, PLXNA3, F8, BICDL1, SLC9A3, HRAS, TOR2A, ELMO3, COL4A4, ADGRB1, BMP1, GAS1, HACD4, CACNG4, TMEM59L, PTP4A1, TM9SF3, SPTBN5, HOXD8, HDGFL2, EVPL, SSC5D, INF2, MRPL41, SIGIRR, ZFP91, PLPPR3, IFITM10, NUCKS1, CD300LF, GBP4, MBNL3, CD164, CLXN, SRPK3, H2BC7, LAMA1, LRFN4, TMEM120B, PHLDA3, CCDC9, FRAT1, IFI44L, AK1, TBC1D3L, CLEC11A, MVD, SPACA6, SLC29A4, SLC30A6, TONSL, EGLN3, SLC33A2, FLT1, PIEZO1, SMO, TMED5, ACAP3, ASPSCR1, TSLIG3C, PKP3, EPPK1, TREM2, NT5DC2, WTIP, FAM193B, IL17RE, TBC1D3I, ZBTB33, ALKBH7, TNK2, SEMA3B, GPC1, RAP1GAP, MYZAP, LMNA, ADCY7, PLEC, SPATA2L, S1PR1, CAVIN3, SCRIB, AGTR1, OBSL1, GLO1, MYO15B, DOK7, KIF7, TBC1D3D, HDC, SARDH, BNC1, GPRIN2, NPM2, CHST7, RPS13, MMGT1, PGGHG, ZNF74, C1orf122, SLC27A3, ABHD11, DPP8, CHURC1, PPP1R16A, NDUFB5, SLFN5, RWDD1, ARHGAP4, ANO8, RAB17, CD5L, CCDC159, SLC39A6, PLCD3, GRB14, GLTPD2, AMDHD2, HBA2, RHOF, STC2, HNRNPD, SPTBN2, WT1, LARGE1, NLRP2, SNTA1, ANKRD13B, BPGM, CUEDC1, D2HGDH, PPP2R3B, SLC26A2, TTC7A, SLC34A3, EVI5L, SPATC1, CDC42EP3, PPP1R12C, DAPK3, PGBD5, COL6A1, VMA21, NOXA1, FAAH, MEX3D, SPON2, EPS8L2, PIK3R6, SOD2, ENO3, HAS1, CFAP410, GMIP
Column: 12931_2021_1797_MOESM4_ESM.xlsx-Group1-Gene; 12931_2021_1797_MOESM13_ESM.xlsx-Group1-Gene
Caption: reads that were uniquely mapped to the reference human genome varied between 5.6 and **4**  Additional file 4. List of protein coding genes deregulated in ACDMPV lungs. Case grouping is described in Additional file 1

Genes (1772): ALDH9A1, GNS, DDX5, GOT1L1, PCYOX1, CCN4, MROH6, FOXF1, TSN, PTPRB, GOLGA6L1, COX6B1, MROH2A, SLC22A10, MYPN, RANBP2, SPZ1, SEC63, MTCH2, FUS, ITCH, ACTN3, GIMAP7, RPS21, PRAMEF25, SRPX, PTBP3, LATS1, ARF3, MAOA, BROX, LPGAT1, KCNC2, H4C4, TPP1, CAND1, ELK4, SYT12, PEA15, USP7, CFAP99, SPPL2A, CNTNAP4, RBMS3, DCP1A, SCGB3A2, LRRTM2, MMGT1, LARP4, FCGR3A, BPIFC, TXN, CCNT1, CA1, SIKE1, DGKK, LHX3, H2AC8, CYB5B, CNOT1, SERPINA6, NLRP8, IL11, HIVEP1, RAB18, PRELID3B, FAM153A, ZNF729, KIAA1143, OR5L1, KHDC3L, LAMTOR5, TMX4, HINT1, OR6C6, DAB2, PRKDC, OR4K14, ATP6V1A, KLHL28, CBX5, GABRA4, FSTL5, SNX13, MYT1L, H4C6, ZMYND11, SEMG1, RPRD2, CASP3, ATP6V1B2, RAB11A, ADH5, S100A9, SREK1, H2AC13, FRYL, OGT, HNRNPA3, FAM90A9, ATP1A4, PDZD4, SHB, TRIM72, GLUD1, SLC26A2, MRGPRX3, RPL26, U2SURP, SYT8, ZFC3H1, PCDH18, ATP13A5, DOC2A, EMC2, ANKRD33, PPP1R15B, RAB5B, TAF9B, FMO2, CCDC61, EMCN, DAD1, FBXO30, OTUD4, YOD1, SEL1L, ATCAY, SPIN1, EIF2AK1, SLC9A3, RNF6, PRDX2, LCE1C, KANSL1L, ZNF638, IL17A, LMNTD2, UMOD, SELENOT, RALGAPB, ARNT, SPATA31D4, TRIM32, EIF1B, AKAP11, MPZL1, EDEM3, SSR2, BIRC6, MYADM, PRPF40A, NCSTN, FAR1, CAV1, MRPS10, RALB, BRK1, RAN, ADGRL2, GLO1, SMIM41, RGS8, POU2AF2, DAZ2, CNOT7, TSC22D1, LTA4H, H2BC11, TUBA1A, SLC39A9, NACA, KIF2A, MCFD2, RPS14, HOXA10, GUCY2D, LRRFIP2, ZNF189, ATP2B2, STAM2, LUZP1, PRKAR1A, SMIM10, CLDND1, ARL6IP5, NAA50, CNIH1, RGS2, NCBP1, CACNA1B, TUBA1B, AP2B1, OR5AS1, SLC25A5, ATP5IF1, MYSM1, CPN2, SNRK, ATXN7L3B, NINL, IGSF10, NPR3, PAK2, PI4K2B, SLC22A2, EIF2S2, CNRIP1, ADD3, DCTN5, DNAL1, ZRANB2, RPS4X, NECAB2, RBM27, CLCNKB, ZNF655, TRIM13, PBLD, CETN2, TSPY1, ABCB9, DCAF12, FAT1, AS3MT, FAM131C, GOLGA6L6, SOD2, KLK15, HLA-DQB1, ZNF81, NAP1L1, STK4, FAM216B, TMEM181, TARDBP, XK, ABI2, SBNO1, DHRS2, ZNF770, WARS1, CSPG5, UAP1L1, UBE2J1, ZKSCAN8, DYNC1I2, CYBB, GARIN1B, ATP7A, UTP14C, COX15, NUDT21, DUSP6, DEFB107A, TEX35, PHKB, CYP11B2, LHX8, PPP1R11, GPR183, C9, TRPV6, COA1, MOB1B, H4C3, AKAP17A, CYP2B6, CALB2, RBMY1A1, DCN, ANKRD34B, ABRA, PDIA3, LCN10, LHX9, RAB17, CBL, IL33, COPS2, CACNA1A, CRACR2B, PRDM13, HBA1, FGF7, CAPZA2, GAGE12D, RPL23, EDN1, APOL3, CNOT8, EIF4B, ELF1, H1-5, PECAM1, GALNTL6, REEP3, NR5A1, ZAN, KTN1, STT3A, ANO8, GOLGA6B, ANKRD40, KLHDC10, VEZF1, B4GALT1, TEX261, STARD7, SERPINA11, ZNF281, MMEL1, SRP9, IFITM3, OTOF, FKBP1C, TRIM49C, PDLIM1, IREB2, AMD1, GALNT9, IL36G, TIA1, HBG2, OR4K2, RAB11FIP2, CHTF18, TAS2R4, OR9Q1, STX12, CSMD3, CHML, RAB7A, AKT3, KLF7, PGGT1B, TTC14, SVOPL, RPS16, MMADHC, H2AC14, SKP1, CES5A, H4C8, GRIN2A, XRN2, RUFY4, SALL3, H3-3A, PNMA6F, OR7D4, STXBP3, SLC4A1, CREG1, EXOC8, FAT4, ZNF664, KRTAP16-1, ONECUT2, GDI2, MTCL1, EPB41L2, GPAT2, EIF1AY, ZNF529, RPL5, RAB8B, RO60, SH3GLB1, ZMAT2, IFNAR1, CHRNA4, MTF1, B2M, CD47, DDX3Y, HNRNPA1L2, ANKRD17, LUM, SPTBN5, OR2G6, EIF5A, HORMAD2, SELENOI, ESF1, PDS5B, CDC42SE2, HBA2, IL7R, MUC17, CHP1, GC, RGSL1, TNFRSF18, SLC34A3, PSME3, SGK1, KPNA6, CLCN3, IL13RA1, MMP23B, PPFIA4, DAZ1, MORC3, BPNT2, RAD21, C5orf15, TAC1, SLC16A8, MYBPC2, MYH2, CDC73, YIPF6, NPM1, GIMAP4, GK2, CDC50A, PCBP2, PTCHD4, KIAA0232, ZEB2, TTBK1, H2BC8, PSG6, LMAN1, GOSR2, THOC2, SSR3, MRPS30, PPT2, MED28, B4GALT5, ENC1, AHSP, TPTE, NPFFR2, DEFB107B, CCNT2, IFIT5, SEC61B, PRPS1, REG4, STAT1, CXCR4, THAP12, UXT, KIF1A, TP53TG3, ANXA7, MEGF6, MRPS35, EEF1B2, RARRES1, SNTG1, TMEM39A, PABIR1, ISM2, ANKRD24, ARHGDIB, NSA2, RPS29, PURB, DAZ4, PDZD7, RDX, BICDL2, TRIP11, CA4, ACSL4, RNF13, PSG9, HMGB1, STAC2, H2AC12, UTP23, IFI16, FMOD, ABCB5, EIF3E, EIF3H, SLC24A2, RARS2, SULT1E1, TGFBR1, FSTL1, RARS1, PLAT, H2BC7, KRT6B, BOD1, BPGM, SSX4B, FETUB, FBXO7, HIPK2, CIMIP1, SLC1A6, REEP5, SKOR2, PPP1R35, KLF3, LDB2, DMRT1, TSPYL1, CNBD1, NFE2L2, RB1, DGKB, DNAJB14, LRPPRC, SCAF11, TCIM, CPNE7, MUC19, PAX3, ARF4, RAB2A, NOTCH2NLA, COX7A2L, PRKAA1, PRDX3, KCNT1, ATP6AP2, REG1B, RPLP0, SPCS3, SPAG11B, CNOT6, ERLEC1, ASNSD1, TXNRD1, FAM163A, MED14, IPO7, LCN15, ARHGEF6, RABGGTB, PSMB11, MUC22, CEP131, ATP5PB, GAGE2A, SNW1, SAG, ATP6V1C1, CCNL1, TMEM171, SEC24B, TC2N, NPHS1, PIKFYVE, PPIA, ZNF24, ARHGAP29, CEPT1, CMTM6, KRAS, RIMOC1, B4GALNT2, SPDYA, TRPV3, COX7C, RPL29, TRPV5, PGBD5, ARL6IP4, RPE, FKBP1A, VPS29, PHIP, OR10H5, PTP4A1, FGFR1OP2, GNG12, SYT6, UBE2K, KRT76, SRSF2, ATP5F1B, COPZ1, SLC6A18, MT1X, GIMAP2, ZNF556, MED6, AMMECR1, EIF3M, TMC1, VPS13C, ERH, H3C10, ZRANB1, TM4SF1, SERPINB9, AGFG1, SLC4A3, CRYBG2, STX17, PARP14, SLFN5, CT45A3, HLA-DRB5, SCRIB, C1QTNF5, DDR2, RHBG, ISCU, TAX1BP1, CIDEC, H2BC10, PI15, SLC25A37, ERG, OR4N2, RPL11, TMTC3, F2R, SLC34A1, ELOVL5, HEMGN, CSNK2A2IP, TLR4, CROCC2, CD302, COX6A1, TMX3, GDAP2, OSTC, ASB18, PHLDA1, ZFR, CCNC, MYBPC1, BMP5, MOB1A, BTBD1, ATF2, MIER1, CTDSPL2, S100A11, CALCRL, KIAA0040, SEC24A, CACNA1I, MIA3, MORF4L2, SERINC1, ADNP, FAM135B, MAPK1, LSM12, TENT2, VPS26A, ZBTB38, ARPC3, ARLN, CDC27, NTRK1, RBMX, SRSF7, GPR4, LYSMD3, CALM2, DNAJC8, PSMB1, RPL38, DNAJA1, MPP4, UBE2W, EIF4A2, MNMIP1, TMBIM6, SNU13, BZW1, H4C11, YWHAB, LIN7C, PNISR, EVPL, AZIN1, H3C7, SCN7A, C1orf167, AGXT, STXBP5L, EPS8L1, NRSN1, EPHA5, ANKRD30A, PIGA, G3BP2, F11R, KASH5, RPL10, LITAF, MS4A13, ASXL2, TLE7, ANKRD31, LMTK3, TSPAN1, MIB2, DHX36, SLF2, LCT, C22orf42, TNC, LAPTM4A, SEC14L5, RPS4Y1, RPL39, DUSP2, PRODH, CAT, LSM14A, PLPP3, H3C11, HNRNPK, TM9SF2, SERBP1, RHBDL1, DBP, NPW, CHD9, KRT3, FLI1, RHPN1, RBBP4, CFHR2, MAST1, MDGA2, ARPP21, RPS18, TMEM230, PJA2, TMEM128, RPS8, DHRS13, SCRN1, ATP1B4, H2BC18, CEP20, NUFIP2, RPS20, KCNJ13, SEL1L2, SMARCA1, OPA1, KIAA1191, DPP8, KCTD20, NABP1, ATP6V1E1, LYVE1, PAPOLA, OTOA, ABCE1, ATRAID, MED1, KNCN, DDX21, CCDC14, IVNS1ABP, PAFAH1B2, ATP6V0E1, TFRC, CCT2, DTX3L, PSMA3, HOOK2, MMD2, PCGF5, RPS13, UBA52, TNFRSF14, PCNX4, PITPNB, RBMXL1, SKIL, PRR23D2, SEC62, NKX6-2, NPY5R, ACP1, TMEM33, TMED10, SECISBP2L, LIPJ, HSPA4, MPC2, GABRB1, ARRDC3, SLC6A5, RPL22, PYDC2, ANKRD62, MAP3K10, TASOR, SH3BGRL, RPL36AL, VCPIP1, UQCR10, KCNK10, ABCB4, DCTN4, SELENOF, ZNF22, NARS1, MIER3, NDUFS5, HADHA, SMARCA5, TMED5, H4C15, SRGN, KLHL9, RAMP2, ZNF512, PBX1, BNIP2, BAIAP2L2, TP53TG3B, ATAD1, B3GALT2, MKLN1, ARHGAP42, KITLG, HLA-DRA, AQP4, CCT6A, SNX3, PPP2CA, RPL21, ALDH3B2, MEIS1, DSCAM, P2RX2, NDUFA6, NFIL3, GABRG3, TBC1D15, KIF3B, ZC3HAV1, CEP295NL, MUC4, NDUFB5, OR4B1, OR4F17, SF3B6, SPIRE2, ARCN1, PLEKHD1, MORF4L1, RACK1, DAZAP2, SLC6A11, MAEL, XIRP2, RBMY1D, PPP1R13L, ATF7, CATSPER1, GPR6, CANX, RPS27A, CFH, HNRNPH3, ADH1B, DEFB118, QSER1, ERC2, TMEM106B, TSPY3, MTHFD2, PSMB2, MAGEH1, ZNF121, DCP2, ANTXR1, ANP32E, FEM1A, CREB1, HSP90B1, OR2M3, TMED2, H1-2, PLP2, SEPTIN12, HNRNPUL2, HIGD2A, PPP1R12C, SAMD11, PPP6C, CAPNS1, S100A10, PTEN, PRRG1, NAA25, SLC25A24, COPS3, GP2, NPC2, GOLPH3L, TBCEL, TDRD15, BCLAF1, RPL23A, SPAG11A, PNLIPRP1, ADGRF5, TMX2, POLR2B, RPGRIP1, LPL, DNM1L, USO1, C9orf72, SMC3, HSPA13, KDR, RPL37A, CCT4, BMPR2, GMPS, ANO9, AFTPH, HCN1, RPL6, CGGBP1, ACTR2, OR2M2, KIDINS220, EIF3K, DARS1, H3C14, APH1A, GAPVD1, PCNP, LVRN, RNF5, RBM12, H4C12, CCNH, SCN11A, SLC44A1, STAG2, PRR27, EIF5B, THUMPD1, RBM4, GOLGA6C, VPS35, CSE1L, H2BC12, ATP13A3, LCP1, TDRD12, YBX1, DNAJC3, CFAP97, ATRX, NPAT, RPS26, RPS23, SOAT1, GOLGA8F, MBNL2, EFCAB14, NHLRC2, MARCHF7, TNNI3, MYO18B, KDM5A, CPNE4, ETNPPL, LARS1, CHD5, SERINC3, RESF1, FAM32A, PRR23D1, RPL35A, IARS1, YWHAE, SUMO1, TIMM23, TCF4, S1PR1, PEX19, SDHC, NUP98, GOLGB1, PADI1, LGALS8, ITM2A, NR2E1, SMIM15, KCNQ2, ARHGAP18, CA2, YME1L1, SEC23IP, RPS5, SACM1L, HOXD9, OR51L1, VCAN, SBDS, MLIP, TACR3, SAR1A, MCTP2, PPP1R8, RAB1A, CCNG1, PRAMEF26, LYZ, RAPGEF3, PNPLA5, ST18, TUBB, TBR1, CD59, XAGE3, BTF3L4, STOM, SARAF, GOLGA4, RTN3, VMA21, PCK1, PAPSS2, DDX46, SP100, IDUA, UGT2A3, TMED7, ACTL8, KLHL15, RPL7, VAMP7, SNRPE, LRAT, RIPPLY2, HCN2, GRM8, EIF1AX, RPS11, IQCJ-SCHIP1, ANKRD50, CLIC1, HADHB, COMTD1, TSPY9, ABCC11, CKAP5, ETF1, TMEM238, EIF4H, ATOH1, KIFC2, ABHD13, GPBP1, RNF26, PPIL4, KRT32, OPN5, TP53TG3E, TSPAN3, GPRIN2, KDM7A, DAAM1, PSG3, DCAF7, BNC1, GLDC, S100A8, GABPA, MEF2C, NCOA4, NRAS, SNRPD3, HNRNPR, CCND2, UACA, PNRC2, MUC2, GJA10, SLC5A11, PAK5, F13A1, H4C1, STYX, STMP1, SLC25A31, NCOA3, VBP1, ATF6, CNOT2, CROCC, RPL27, DPP6, PRAMEF14, LRRC15, U2AF1, DYNLL1, GHITM, TBL1XR1, DDX18, PTGDS, TAF7, RAB6A, GATC, NOP10, APOOL, ILF2, PSMF1, DRAM2, PABPC1, SFPQ, KIF7, MRPS14, CALU, RBM39, VAMP3, JTB, DCAF8, RBM41, KRT34, XRCC6, PAH, RBM8A, BAG4, CDC5L, CAPRIN1, APOL5, C4orf50, CRIPT, NHP2, MYO3B, FAT3, RAB22A, PKHD1, KRR1, LAMTOR3, GANAB, SLC6A7, SPMIP9, H2AZ2, VWA5B1, MTMR10, DEFB132, SSR1, KIF12, TMEM245, TMEM167B, PRRC2C, NUCKS1, RAB14, SPAM1, ABCC12, UCP2, MGAT4A, P2RX3, GRB14, C10orf90, ESD, TSPAN7, COPG2, GYG1, ITGA1, PPEF2, MYH1, INO80D, ASF1A, JPT2, GOLGA6A, ALAS2, TMPO, CDH5, NCAN, OR2T2, TRIM64B, SERPINA5, CDK2, FUBP1, KRT9, OR8J1, FAF2, TNNT2, ZBTB1, TMA7, CLEC2A, CMPK1, ADAM7, BBX, FTCD, TCTN3, NUDT16, UQCRH, FCHO2, FAM91A1, PLS3, ANXA1, TBC1D28, CNGB1, GK, ANHX, AMBN, ASMT, LEPROT, YES1, TAF1D, PRP4K, PPP3CB, COL16A1, GRPEL2, TRAK2, CS, TOMM20, OR1G1, TENT5C, RFX3, CNTNAP5, MRPS16, ZBTB20, AP1S2, XPO7, CD36, GPCPD1, TDRD5, WDR64, COX8A, PGGHG, ZC3H15, CELA3B, CA10, CCT3, PSENEN, AP3M1, LAP3, PRRT4, AIDA, PCMTD1, F8, HPGD, OR5A1, TRIM42, IMMT, PRAMEF5, RPL15, DUXA, SPCS2, CHTOP, GALNT1, SPTBN4, MBNL3, TSPY10, RIMBP3C, KMT2C, RPL32, NR3C1, FER1L6, CORO6, RAB5C, TUBA1C, TOMM7, TIMM10B, PIK3C2A, TMEM147, RRN3, API5, GTF2A1, PRSS55, RPS27, ADAMTS18, CLIC2, SPTLC2, SF3B5, PGLYRP2, FOXI2, ATP5F1A, APOL6, ADGRL4, PDE2A, EIF2A, CPLX1, CSTF2T, HELZ, MYH8, OAT, PROKR1, SDCBP, SCAMP1, SCML1, H2AC18, LONP2, EPHB6, TNFSF10, ATF7IP, F2, CHMP5, RPL14, ADGRG4, ZZZ3, SUGT1, PLA2G4E, MINAR2, BIRC2, EEF1A1, TMEM14C, WT1, CDH22, RSL24D1, CD44, RPL30, ATP5F1E, ZNF207, KRT2, XRN1, GAGE12C, ZNF326, SPATA31D3, ERP44, PITPNA, DAPK3, ZNF146, NETO1, DERL1, ADGRB1, SERPING1, AMN, LIFR, H2AC11, PDGFRA, CLEC2L, SEPTIN11, G3BP1, SH3BGRL3, FOXB1, SNX6, APOA1, RC3H1, XRCC5, SLC35A4, ENO3, HDGFL1, TRA2B, NFIA, PNLIPRP3, SLC18A1, EIF2AK2, LRRK2, FAM90A23, KRT38, SRSF11, MVD, FEM1C, SRP72, RBMS2, NF1, ABCA4, ANAPC13, HTR3A, CCL2, SOX9, ZNF316, CCT8, EDNRB, ZBTB44, GABRA3, HBG1, PARP9, SEC22B, ARHGEF4, MYCT1, PRKAG3, RPL41, PANK3, FBXL3, CLVS2, UBA5, PAX6, MAPK8IP2, PERP, IPO5, SLC6A15, RAB21, SCGB1A1, TRIM49D1, COPB1, BCL2L13, H2BC5, RRAGA, H2AC6, LRRC45, NOLC1, KRT27, SYNCRIP, USP17L19, RTRAF, SAR1B, CUL4B, EML4, ONECUT3, NIM1K, EPS8L2, SPARCL1, XPOT, IL38, C6orf62, TSPAN13, OR4E1, SLC16A1, PSG5, SRPX2, GFY, ZNF91, FECH, RBMY1J, CSNK2A2, ZNF721, CSNK2A3, TRPM1, TOMM22, EEF1AKMT3, TMEM179B, GOLGA7, TIMMDC1, APMAP, TMEM63C, BAG5, RPH3A, TP53TG3F, SLC7A2, SLC13A5, ARPP19, CDH11, GLYATL2, ATXN10, MRPL19, TRDN, COXFA4, H2AC19, EPM2AIP1, CBARP, RGS5, LBR, UBE4A, CDH9, TMEM100, PRAMEF4, TCERG1L, SRP14, MEAF6, ACCSL, CCDC154, PMP22, GRIP2, EIF3J, RYBP, RHOT1, HNRNPA1, ARL6IP1, TGOLN2, PPP2R3B, TM2D1, MYOM3, SLC30A7, RPS25, HBB, SLC40A1, MAPRE1, IGBP1, SHD, IQGAP1, ATXN1L, HNRNPH2, RLIM, RESP18, BRINP1, H2BC21, UQCRB, EPHA10, AIFM3, ZFP91, TRIM49D2, RPS24, USP9Y, TP53TG3C, PRSS23, BACH1, DDX25, USH2A, EI24, C7, RPL4, RPL31, NRP1, BCL2L2, POU4F2, UFM1, EIF3L, ACSM2A, EIF2S1, POMP, VWCE, KPNA1, RPN2, LCNL1, TAAR1, DAZ3, PLA2G4D, MYH6, POLE3, VMP1, ID2, ICAM5, ATP5F1C, DSTN, CSGALNACT2, CRX, OOSP4B, OXA1L, SLC5A3, CHURC1, WASHC4, TM9SF3, PRR13, CFAP410, TRPC7, SRSF3, LGI1, RPL24, MYH14, PIK3R6, ZNF33A, NELL1, SCN2A, KRT28, SRSF1, CLTC, PCDHA2, CCDC9, CSDE1, LANCL1, ORMDL1, LPP, PSMD10, SP1, DNAH8, TLR2, ARHGEF16, PRR23C, ATL3, UQCRC2, RPL34, C4orf36, CBLIF, CYLD, KIAA1210, DNAJB9, GLIS1, TTLL8, UBLCP1, OR14J1, ZBTB33, TIPRL, SAP18, AAGAB, SOCS4, SHOC2, RPL9, TMSB4X, SDHD, ATL2, ALG13, FILIP1L, GJA1, DAO, DDX1, FGL2, TSGA10IP, RPL27A, C6orf89, OR8D1, DGUOK, OST4, ZCCHC7, UBXN7, BAZ1A, IFIT3, EMP1, RNASE1, MED13, YIPF5, GAB4, EVI2B, UBQLN2, MGP, GAD2, TFPI, NUP153, H2BC14, SEMA3B, FBXW2, SH2D5, CDH16, PRDX6, SLC5A5, RPL12, SPSB3, VPS25, MTPN, OR2V2, SPCS1, MAPK1IP1L, TMCO1, ARHGEF12, CLCNKA, RPS12, CELF3, TMEM114, DR1, CCL1, ST8SIA5, KCNH5, CAP1, PIAS1, SLC7A10, CRNN, TMEM167A, KLC3, SYPL1, VEGFD, LTAP1, CAPZA1, VCF1, TXNIP, RPL35, EPHA8, ASIC2, PPT1, CNBP, IFITM2, EIF2S3, MBNL1, CXCL8, CTNND1, ANKRD30B, PROS1, CARTPT, TEK, ELK3, HOXD4, RPS7, GLS, SAGE1, MED21, GBP4, PSMD11, RAB5A, GOLGA8G, LCN9, ZMYM2, TSPAN6, HNRNPC, H4C14, GRM4, OTOG, ITGA6, OBP2A, RPS3A, MPP1, OR8I2, ZNF776, ACSM2B, ZFR2, MGA, TFAP2B, OR14C36, TLX1, PKN2, VSTM2A, GSDMA, SNAP91, DIPK1C, HDC, CDC42SE1, DPM2, LNPEP, C1GALT1C1, ZNF254, PEBP1, SF3B1, ILRUN, KDELR2, PRNP, TRIP12, PATL1, PFDN5, KPNA4, H2AC20, IZUMO3, ZDHHC5, LAMP2, SULT6B1, POLR2K, ATP8B3, JAM3, PRRC1, KLHL10, CBLL1, OMG, TAP2, RPL37, ABHD2, ZNF302, PARK7, H2BC4, DDX6, HCCS, COL22A1, RAP2A, ARIH1, HAP1, TWF1, TCEAL8, SPRY4, CLNS1A, DYNLT3, SMCO2, HSDL2, S1PR2, PPP1R3C, KPNA5, COMMD2, PSMB4, NRAP, CACNG2, GATA4, EPS15, CCDC88B, SMU1, HNRNPD, RPN1, CCDC68, OR4K1, ERAP1, A2M, PHEX, ELAVL4, MINDY3, CARD6, PGRMC1, FMR1, OGN, PTAR1, STXBP4, USP34, PRAMEF6, GRID2, CEBPZ, IL36RN, DPYSL5, TNFRSF8, TSPY4, MAB21L4, DDX42, PABIR2, GOLGA6L22, FBXL5
Column: 12931_2021_1797_MOESM4_ESM.xlsx-Group3-Gene; 12931_2021_1797_MOESM13_ESM.xlsx-Group3-Gene

Genes (1151): CDC42BPG, SPINT1, SYBU, MARCO, NUMA1, PCBP4, DVL1, RAD9A, PLCB2, USP17L2, GRPEL2, GALNT12, SLC75A1, RGL3, NAA10, POTEB, RPL21, SLC39A4, SGSM2, S1PR4, IL6, IER3IP1, FAM236B, POTED, VTCN1, PAX5, PLEKHH3, JMJD7-PLA2G4B, HPGD, RFXANK, SCGB1A1, IQGAP3, KDM2B, THSD7A, RPS13, SFTPD, RPL35A, CTIF, RIPK4, EIF1AY, HAGHL, LRSAM1, HMG20B, TMC8, PLEKHS1, CATSPERG, CUL9, ATP2C2, PDE4C, ZBTB12, RPH3AL, TMEM94, SCNN1A, MYRF, SH2B1, EIF5AL1, MYL5, LRRC36, DACT2, ABCD1, TMEM125, SELE, CEBPA, TUBG2, POU5F1, ADGRB1, SACK1E, FKBP1A, LARGE2, AJM1, FHIP2B, ATG4B, PDXK, NUDT21, TBC1D3B, GMIP, MROH1, ENTPD6, DGLUCY, ST14, RAP1GAP, IL17RE, ACTL10, CFAP410, AK1, RNH1, ADCK5, SLC6A15, TRMT1, ADAMTS6, CEL, PLCD1, SLC7A10, ZNF205, DBP, PRSS22, CAPN10, ELMO3, CD5L, HS3ST2, DYNC2I2, NOS2, ENGASE, SLC16A7, ZNF76, SPACA4, SAPCD2, RXFP1, RILP, FUZ, NCOR2, ADCY4, LTF, MAGED4, ADAM33, CDK3, PLCG1, GSDMD, ACADVL, NDUFA13, ULBP1, SELENOO, EVA1B, PKP3, CHL1, HDGFL2, PLA2G10, NUDT14, RHOF, GPR162, HSD17B14, VMA21, SPEG, GPAT2, FADD, PTP4A1, WDFY4, TMCO4, DLL1, PANK4, POLR2J3, SNX22, ANO9, CLIC3, POTEG, PRKCD, GALNS, PALM3, MYO5C, CXCL12, GALE, FAM50A, POTEH, CABLES1, SLC4A2, TMUB1, RPL26, OSCAR, ITGB6, PGGHG, RWDD1, RAPGEF3, AGRN, CCDC74A, RBM27, OVOL2, TAF6L, SLC11A1, VASH1, EMC10, BAIAP2, ULBP2, DNASE1, ABCC10, STRA6, BICDL2, CPT1B, RBCK1, CACFD1, RORC, ADD2, RAB6D, SELL, RGSL1, ARHGAP4, ABR, PACS2, PNMA6A, HSPG2, SACK1H, TBC1D3C, SGSH, ADCY6, COL4A3, PLA2G15, PTK7, MALRD1, PARVG, ATG16L2, GTPBP6, F8, SCRN2, VILL, ZNF444, PRMT8, SPTBN2, NISCH, DOK4, SUGP2, COL18A1, HIP1R, MAPK12, AGER, TENT5B, CYP2D6, PAXX, DUOX2, IFT140, CDK18, SFTPB, ZFYVE19, ADAMTS10, AKAP17A, CCDC78, TYMP, NOL3, PLIN4, MAPK15, SPIRE2, MSLN, DOK1, ARG1, ARHGAP33, SEC31B, EVA1A, CEP131, STUB1, POTEB2, TFPI2, ADAMTSL1, FLG, LPA, PDE1C, CCDC9, EBF3, SP5, SGSM3, FKBP1C, SSH3, GRID2IP, NTRK2, FNDC10, RNF215, NFATC4, KRABD3, MS4A3, CLEC11A, SLC18A2, GRN, ARL6IP1, NKX2-8, USP35, BIRC7, CCL18, QSOX1, TEPSIN, FHOD1, CYP2B6, LMTK1, SLC5A2, PLEKHG4, PABPC3, PLA2G7, CRTAC1, LCN10, CDK10, ALS2CL, KIFC2, PROM2, SARDH, MAPK8IP3, PIGZ, CYP4F12, BICDL1, FABP4, DAPK1, LRATD1, DDX21, THOC6, C1QA, SCX, ASIC3, RFNG, RARRES1, GHDC, TREM2, HDAC10, IRX5, DAZAP2, PTGDS, SLC34A3, LCN6, SLC7A11, CENPT, EXOC3L1, UNC13D, CHTF18, MBD3, SDSL, SLC5A8, SIM1, TMPRSS6, CHDH, C1GALT1, SLC45A3, RPS6KA4, ATP2A3, PLXND1, FGF7, PPP2R3B, CPSF1, CFAP157, SSUH2, DOK7, SERPINB2, MLXIPL, TNFRSF25, DGKZ, DOC2B, ELFN2, TBCD, IZUMO4, FBXW5, MCEMP1, ANKRD13B, PCED1A, WDR6, ADAMTS13, EHMT2, GPR39, GRIN3B, SAT2, CTNNBIP1, SLC27A3, PLEKHA7, ADAMTS20, ST8SIA3, GAA, MST1, MAPK11, DGKQ, STAC, PSORS1C1, SLC33A2, SLAMF8, GPRIN2, MST1R, CDH10, FBN3, HEMGN, SLC6A4, PNKP, PCSK4, CYP27A1, DNAI2, PLVAP, LGI3, PLIN5, MROH6, CCDC141, TMED5, SH3GLB2, LRRC45, CA1, HOXD4, SHANK2, MEOX1, B2M, C1QB, CCDC61, PPP1R35, SEC14L6, BTF3L4, HSF4, GABRA2, LTC4S, REEP4, NAGPA, DENND1C, LILRB5, HTRA4, IL24, RPS27, FLCN, FBP1, SUGT1, KCNQ1, RHPN1, MMP28, DKK2, ASPG, STK11IP, ITPR3, BAIAP2L2, MVD, CAVIN3, TPRN, MPST, INF2, SLC19A1, HPN, AS3MT, ABCC6, PRDM16, GRIN2A, SLC17A9, LRP5, UNC13B, TENT5C, TACC2, C2CD4C, ADAD2, CCHCR1, ICOSLG, COL16A1, AHSP, UBA7, RAB24, BGLAP, MUC16, LAMB3, CR2, PIK3R2, NHSL3, NTN4, ZMYND15, P3H3, OR52A1, TRPM4, ARHGAP45, SIGLEC6, NAT14, MYO18A, SOD2, STARD3, AGAP3, SMO, DUOXA1, VWCE, RAB20, PSD4, GCLM, MMP23B, LRFN4, C16orf89, JAG2, TFCP2L1, PCNT, ESRP2, CGN, PLXNB1, PARP10, KCNAB2, LTBP3, TNNI2, TSPY10, PPP1R12C, SLC9A3, LLGL2, PRKCZ, NINL, NBEAL2, PLEKHG3, PIDD1, SCART1, UPK3BL2, TMEM63B, RGS11, PICK1, PPP1R2B, SCRIB, ANO8, GRAMD4, NICOL1, TSEN54, FES, NUDT17, CD274, DTX3, TP53I3, FBLN2, SYNC, HES4, PLEKHG4B, STK36, FBXL8, CFAP100, MISP, CEP295NL, TAF1C, CARD9, PTPRF, RASSF7, ANKRD65, ITGA7, MYO7A, BEST3, RNASE10, TFPT, COL6A5, ERBB2, ALPP, TBC1D3H, PAGR1, CCDC102A, ZFAND2B, CIAO3, CACNB1, THTPA, PPP1R16A, SLC19A3, LMTK3, PLXNA4, MEGF6, SOWAHD, LSP1, ZNF784, WDR24, CC2D1A, ARL2BP, WFIKKN1, VEPH1, SRPK3, NUDT18, KCP, MAP3K15, TNRC18, EIF2S1, MPC2, CSAD, MTHFD2L, PKLR, ARVCF, TSPEAR, HDC, ENO3, FBXL19, NABP1, RAB6C, NKX3-1, FBXO32, RRP15, LMNA, LCNL1, MUC4, NLRP1, MAGED4B, HEPACAM2, TONSL, NAPSA, FAM193B, GOLGA8R, GSN, REEP3, ARHGEF10L, MTG1, GPT, INPPL1, C1QC, ABCA2, AMER2, CYTH2, ARSA, S100A3, ANKRD29, TAS1R3, TAF11L3, ZBTB17, CMSS1, CD300LF, NOXA1, PWWP3A, STK32C, RAC3, HOXD9, PLD3, VWA3A, TM9SF3, ASL, GYPA, PPP1R13L, EVPL, ADCY7, ELFN1, TBC1D3I, OPRM1, CCDC154, SEMA3B, VPS28, IRF3, ARAP1, VWA1, INO80E, PCP2, HEXD, PDE2A, EXD3, TMEM132D, LIG1, KLHL17, PPP1R26, CAPN12, POLD4, APOC1, POLR2J2, NEIL1, UBXN11, SSTR1, SLC38A10, D2HGDH, CDK11A, ACSF2, ABTB1, FSCN2, B4GALNT3, ICAM5, MGAT4B, MMP8, SPATC1, BOK, NPEPL1, ACOXL, SIGIRR, TP53I13, HBB, TBC1D3E, TAOK2, OBSL1, RAB11FIP1, PLA2G3, DUOX1, HBA1, PTOV1, SLC25A45, SHH, STAB1, BPGM, CCL2, STK25, ESM1, SH2D3A, SYT15, PPP6R2, NR1H3, OBSCN, VWA2, GGT7, BPIFB2, MRPL41, ARL6IP4, CAMSAP3, CPLANE2, S100A8, TNFAIP6, ATP11A, TTC7A, UNC45A, PEX6, ABCB9, NUPR1, MYH7B, ARHGEF4, TSPY8, PDZD4, CP, THBS3, TMEM259, PTDSS2, SLC26A6, ZNF69, ING5, MINK1, TRPM2, OR10Z1, ADCY8, C16orf86, REM1, TMA7, MUC3A, RAB17, BAIAP3, ARHGEF19, CKB, DOC2A, SLC2A4RG, RENBP, MS4A1, KMT5C, IRX3, TCIRG1, TMED10, LAMA3, GPER1, TSPY3, MAK16, CD302, PYGB, LYNX1, OR2A5, RAB40C, ANAPC2, MYRIP, NELFB, CBLC, RSL24D1, FREM2, FAM156B, ZG16B, IQSEC3, MAD1L1, PPFIA4, ZNF692, STX4, COL4A4, B3GNT7, MRC1, GREM1, SLC4A3, FAM236A, PLEKHG5, FBXO44, FAM90A1, MREG, ACP5, ZNF467, CDK5RAP3, FLNC, RUSF1, ZNF837, NAP1L1, ARHGEF18, NECAB3, DOT1L, SELENBP1, SLC16A8, TMEM191B, FAM156A, SLCO2B1, CTSH, FAM184A, E2F1, POTEB3, CELSR1, BIRC3, GYPB, TBC1D3L, TMEM44, SLC26A11, IFITM10, MCRIP2, CHKB, BCAT2, RHBDL1, CXXC1, TMEM150B, ASGR1, KIF12, KRT7, TBC1D3G, TNFRSF14, MATCAP1, USE1, PFKL, UNC93B1, PPM1M, CCDC22, LAMB2, MVK, TLE2, NAMPT, IL17RC, PRAM1, MICAL1, RPS25, HSP90AA1, NME3, AMDHD2, APOE, TMED2, PI15, ABCA3, ANTKMT, EPHB6, C1orf35, TMEM235, PIP5KL1, SCNN1D, AP1G2, CAPN3, EPPK1, LRRC75B, ACACB, SPSB2, ZNF775, DNAJB9, CARD10, TMEM234, CNKSR1, SERINC2, PHPT1, GAS6, AMN, MAST3, TDRD10, GRB7, PHLDA3, GTPBP3, ALOX5, NPDC1, MIB2, PRODH, CCDC136, PLD2, PYROXD2, GBP4, ITPRID1, MYH14, BNIPL, GABRG2, DYNLT3, LPCAT1, ZIC4, SAMD11, ZGPAT, NAPRT, ARHGEF2, IL7R, NFKBIL1, OPLAH, TM4SF19, SI, MYCBPAP, TMEM54, CCDC85A, BRAT1, FASN, CCL14, SYNE3, CPTP, JPH1, KHDRBS2, ANKRD13D, USP17L7, MMP3, TTYH3, LDLRAD2, IRX1, KLF1, BMP1, PAPLN, KAT2A, DPP7, LITAF, ACOT2, LDHD, HDAC5, EME2, CHRM2, CLN3, COMP, TAF11L10, TMEM160, RHOBTB2, NPW, MYOM3, GDA, DUOXA2, TRABD, MVP, ACAP3, PLXNA1, RHOT2, MYO15B, TSPO, ZNF74, LRRC74B, SEC14L4, NUDT16L1, EXOC3L2, PRSS8, SLC29A2, SPON2, PPL, POTEC, HBM, RNF213, CCDC57, CCDC159, PWWP2B, EPS8L1, CRACR2B, CROCC2, ABHD11, SHROOM1, NYAP2, CUL7, REX1BD, ABCA7, VPS51, ZNF414, STXBP6, PABIR1, CBLL1, CPLX1, VNN1, GGT1, LOC102724197, CRHBP, CA4, RNF207, MRI1, ELN, GRIP2, HIGD1A, ALDH16A1, PSAPL1, BCAM, PKHD1, TLE6, CAPG, PLCXD1, IL6R, TMEM100, RALA, STX10, MGMT, RASA4B, SPATA20, HNF1B, ADCYAP1, PABPC1L, CIMAP1B, ZNF219, DAPK2, UAP1L1, YES1, TBC1D9B, CDH23, SLC26A2, TNK2, KIF7, GGTLC2, IRX6, TSNARE1, MAP3K10, UBTD1, SLC6A6, ATP10A, TSC2, SLC49A3, TBC1D17, RHAG, TPH1, ROGDI, HOOK2, FGFR3, PNPLA7, SLC27A1, DHPS, CPM, TBC1D3K, CCL11, MAN2C1, SNAI3, CTSD, MNMIP1, ITGB4, STPG3, GGTLC3, NCF4, CLASRP, CROCC, TRIM41, GOLGA6L22, TRIM46, CXCL10, RGS14, CUEDC1, PRSS36, DENND3, RFESD, CDAN1, GDPD3, PLXNB3, CHAD, RASGRF1, GOLGA8B, CLIC4, KIF26A, EPS8L2, PIK3R6, LPCAT4, AIFM3, MMGT1, ZNF251, FGD2, FCSK, IQSEC2, MISP3, CFAP99, GSTT2B, MS4A15, PLXNA3, HK3, SCN4A, SUSD2, MPP3, EVPLL, TBC1D2, TBC1D3D, CORO1B, CNTROB, GLRX5, TRDN, TTN, FGFR2, WARS1, MIGA2, ARHGEF16, C2, ASPSCR1, SEPTIN5, CCDC9B, PPP1R37, MYO9B, SPCS1, GOLGA6L6, PEBP4, GPC5, FBXL15, TFAM, CD3E, EPOR, DRC4, CPA3, C20orf144, CEP250, NPM2, HBA2, CDH7, INTS1, TBC1D3, GCOM1, GOLGA6L1, FOXI2, RIPK3, SCTR, DENND6B, ARHGEF1, ADAM2, LPIN3, TJP3, POLRMT, LRRC14, B3GNT8, CES4A, IFFO1, GALT, BRICD5, CENPX, ALDH3B1, MUC1, NAGS, ABCB1, GRB14, CYSRT1, PRR15L, GPRC5C, TMEM238, DMPK, TSPAN19, RPL32, SDC1, TMEM35B, CLCN7, SMARCD3, ARHGEF40, OMG, SLC26A1, XK, AQP7, PLCB3, ANP32E, SERPINB8, SLC2A9, SORCS2, GOLGA8A, SPPL2B, THNSL2, PMM1, DAPK3, SNRK, ATP10B, LARGE1, LPAR3, TCN1, HBD, CYP4B1, STARD10, SHISAL2B, TRIM10, MLPH, PLXNB2, ATP8B3, SH3TC1, MTCL1, CXCL8, GALNT4, H2AB2, NRAP, LAMA5, PLA2G6, CORO6, CACNA2D2, NRBP2, ACSL6, IDUA, DTL, NINJ2, RABEP2, NKX2-1, KLHDC8B, CHST7, IRX2, FAAH, PNPLA6, SLC68A1, COL15A1, CAMKK1, CDH24, IFI30, ZNF135, C8orf82, CFAP73, JOSD2, GOLGA8Q, LMNTD2, SLC6A3, SLC16A11, CCDC88B, TBX1
Column: 12931_2021_1797_MOESM4_ESM.xlsx-Group4-Gene; 12931_2021_1797_MOESM13_ESM.xlsx-Group4-Gene

Paper: PMC8314029 (part 1 of 2)
